Paper: PMC3365055
Source: Rummagene, which extracts columns of genes from supplementary tables. Genes are given as human symbols even where the study used another organism, and not in the table's order.

Column: pone.0037880.s008.xls-Spliced_rangeCorGT075_annot-Gene_name
Caption: highly upregulated in XE and MM, while a different transcript was upregulated in UM (**Table S3**)  List of differentially spliced and differentially expressed genes. (XLS)  Click here for additional data file
Genes (157): ACY1 ADIPOR1 ALG6 ANAPC5 APTX ATL1 ATP6V1H BABAM2 BCL2 BDH2 BMPR2 BNIP3 BOK BPNT2 C14orf119 CADM4 CASTOR1 CCM2 CCT7 CDCA8 CDV3 CHAC2 CHCHD6 CHID1 CHTOP CNN2 CNOT1 COPS7A COQ7 CORO2B CPEB2 CREB1 CSNK2A1 CYB561A3 DBI DCTN3 DERL2 DIS3 DLG3 DNASE2 DRAM1 DTWD1 DUSP3 ECHDC1 ECHS1 EEF1AKMT1 EIF2B4 EIF3D ENPP6 EPB41L5 ERCC3 EVI5L EXOSC1 FAABTP FAM168B FARSB FBXO25 FBXO7 FUNDC2 GDAP2 GPR137 GSTZ1 HGSNAT HMG20A ISCA1 LATS1 LMNB2 MAN2B2 MAP3K11 MAP3K2 METRNL MRPL10 MRPL19 MRPL3 MRPL53 MVB12A MYO1B NDUFA10 NDUFS3 NFE2L1 NOC3L NRBP2 NSDHL NSMAF NUCB1 OCRL PARVA PEX3 PHIP PID1 PIH1D1 POLR1F PPP3R2 PSMB6 PSMD14 PSME2 QKI R3HDM2 RABGAP1L RBMXL3 RCN2 RELL1 RGS3 RMND1 RNF13 RRP7A RTF2 SDF2 SDHA SDHAF2 SEH1L SGMS1 SH3GLB1 SKIC2 SLC25A32 SLC25A39 SLC38A11 SLC68A1 SLITRK6 SLX1B SMARCD1 SMYD5 SNRNP40 SNRPB SNRPC SNX12 STAU2 STK16 STK4 STON1-GTF2A1L STRADA STX5 STX7 SUCLA2 TBC1D15 TBCE TCP11L1 TET3 THOC5 TIA1 TMA16 TMEM161A TPP1 TXNDC2 UQCC2 UQCRC1 USP33 USP46 VPS25 VPS29 VPS4A WAC WDR36 ZCCHC9 ZNF207 ZNF251 ZPR1

Column: pone.0037880.s007.xls-Tabelle1-Gene_name
Caption: there were also common regulatory changes when all three tumors where compared to HP (**Table S2**)  List of genes with a more than 4-fold regulation in all tumors compared to the benign precursor lesion. (XLS)  Click here for additional data file
Genes (1421): A1CF AADAC ABCA12 ABCA4 ABCB11 ABCC11 ABCC5 ABCG1 ABCG8 ABHD11 ABHD17B ABHD4 ABI2 ABI3BP ABO ABTB3 ACBD4 ACBD5 ACKR5 ACMSD ACO1 ACOX3 ACP5 ACSL5 ACTG1 ACTL7A ACVR2B ADAD1 ADAD2 ADAM11 ADAM19 ADAM22 ADAMTS12 ADAMTS15 ADAMTS2 ADAMTS8 ADARB1 ADCY1 ADCYAP1 ADGRB3 ADGRG4 ADGRG6 ADGRL1 ADGRL3 ADK ADRB1 AEBP1 AFAP1L1 AGTR2 AGXT AHSG AIF1L AK7 ALDH5A1 ALG13 ALKAL1 ALOX5 ALPK3 ALX1 AMN AMPD1 AMPD2 AMPD3 AMPH ANGPTL2 ANGPTL7 ANK1 ANKRD10 ANKRD33 ANKRD33B ANKRD34B ANO2 ANO8 ANPEP ANXA13 ANXA2 ANXA9 AP1S1 AP3M2 APCDD1L APOA1 APOD APOH AQP3 AQP9 AREG ARF3 ARFIP2 ARHGAP6 ARHGEF15 ARHGEF7 ARL5A ARMC3 ARR3 ARRB1 ASB16 ASIC2 ASPNAT ATCAY ATF5 ATL1 ATP10B ATP11C ATP1A1 ATP1A3 ATP1B2 ATP1B3 ATP2A1 ATP2B1 ATP2B3 ATP6V0A1 ATP6V0A2 ATP6V1B2 ATP8B1 ATXN1 AVIL AVPR2 BACE2 BAIAP2 BAZ2B BBLN BCAN BCL11B BCL2 BCL6 BCO2 BDP1 BFSP1 BFSP2 BHLHE22 BLOC1S2 BMP10 BMP15 BMP7 BNC1 BNIPL BPIFC BRDT BRINP2 BRINP3 BRSK2 BTBD17 BTBD8 BTC BTG4 C19orf67 C1QL1 C1QTNF12 C1QTNF4 C1QTNF9 C1orf216 C1orf50 C2CD4A C5 C5AR1 C6orf58 C7 C7orf57 C9 C9orf72 CA4 CA6 CABP1 CABP5 CACNA1F CACNA2D1 CACNA2D4 CACNB4 CACNG5 CADPS CALB2 CALCOCO1 CAMK1G CAMK2G CAMK4 CAPN11 CAPN12 CAPN14 CAPN9 CARD11 CASKIN1 CASKIN2 CASQ1 CAST CBLC CBX7 CCDC106 CCDC152 CCDC28B CCDC50 CCK CCN4 CCN5 CCNA2 CCND1 CCNJ CCNO CD200 CD59 CD9 CDC20 CDC42EP3 CDC50B CDCP1 CDH16 CDH17 CDH2 CDHR1 CDHR2 CDK18 CDK5R1 CDK5R2 CDO1 CEACAM6 CEBPB CELF2 CENPI CENPM CERKL CFAP161 CFAP298 CFAP52 CFI CGA CGNL1 CHN1 CHRDL2 CHRM5 CHRNA3 CHRNA6 CHRNB2 CHRNB3 CHST13 CHST3 CIB2 CIDEA CIDEC CILP2 CISH CKB CKMT2 CLASP1 CLCN4 CLCNKA CLDN10 CLDN11 CLDN15 CLDN4 CLDN5 CLDN7 CLEC3B CLIC3 CLIC5 CLN5 CLN8 CLTRN CLUL1 CLXN CMBL CNDP1 CNGA1 CNGA3 CNN1 CNRIP1 CNTN1 CNTN2 CNTN5 CNTNAP1 COL10A1 COL11A2 COL12A1 COL15A1 COL16A1 COL17A1 COL1A1 COL1A2 COL20A1 COL27A1 COL5A1 COL5A2 COL6A1 COL6A2 COL6A3 COL7A1 COLEC12 COLGALT1 CORO2A CORO2B COX4I2 COXFA4L2 CP CPLX2 CPLX4 CPN1 CPNE5 CPNE9 CPXM2 CPZ CRABP1 CRADD CRB1 CRB2 CRH CRHBP CRIP2 CRISPLD2 CRYAB CRYBA1 CRYBA2 CRYBB1 CRYBB2 CRYBB3 CRYGN CRYGS CSPG4 CSPG5 CSRP1 CSRP2 CSRP3 CTNND1 CTPS1 CTRC CTTNBP2 CXCR4 CXXC5 CYB561 CYB561D2 CYB5D2 CYP26A1 CYP2J2 CYP2W1 CYP51A1 CYSLTR1 CYSTM1 CYTL1 DAB1 DAB2IP DACH1 DAO DAPK2 DBH DCLK1 DCT DCTN4 DDAH2 DDC DDIT4 DDR1 DDR2 DDX4 DDX43 DENND2A DENND2D DEPDC4 DEPDC7 DERL2 DES DGAT1 DHRS12 DHRS3 DHRS4 DHX32 DIABLO DIPK1B DIRAS1 DISP3 DKK3 DLGAP4 DLK1 DLX3 DLX5 DMBX1 DNAJA4 DNAJC5 DND1 DNER DNM3 DOC2A DOHH DPEP1 DPP6 DPT DPYS DPYSL4 DRC7 DRD4 DSC1 DSCAM DSP DTX4 DUSP4 DYNLL2 DYNLT3 EBP ECM2 EDIL3 EEF1A1 EFCAB7 EFEMP1 EFHB EFNA2 EGFLAM ELANE ELAPOR2 ELAVL3 ELAVL4 ELMOD1 ELOVL4 ELOVL5 EMID1 EMILIN2 EMILIN3 EMP1 EMP2 ENC1 ENKUR ENO2 ENO3 ENTREP3 EOMES EPB41 EPB41L5 EPHA10 EPHB2 EPM2AIP1 EPS8L1 EPS8L3 ERBB3 ERBB4 ESAM ESPN ESR2 ESRP1 ESRP2 ESRRB ESRRG ESYT1 ETV5 EVL EVPL EXOC3L1 EXOC3L2 EXTL1 EXTL2 EZR F10 F5 F7 F8 FAABTP FABP6 FAIM2 FAM135B FAM13A FAM171A2 FAM171B FAM53C FAXC FBLN2 FBP2 FBXL16 FBXO43 FBXO47 FETUB FEZ1 FGA FGB FGD4 FGF11 FGF18 FGFBP2 FGG FHL1 FIBCD1 FIBIN FIGN FIGNL1 FILIP1L FKBP5 FKBPL FLVCR1 FMN2 FNBP1 FNDC1 FNDC7 FOXF2 FOXL2 FOXM1 FOXR1 FREM2 FRMD3 FRRS1 FRRS1L FRZB FSCB FSCN1 FSCN2 FST FSTL3 FSTL5 FTCD FTSJ3 FUOM FZD10 FZD5 G2E3 G6PC1 GABRA1 GABRA2 GABRA4 GABRA5 GABRA6 GABRB2 GABRB3 GABRG2 GABRR1 GABRR2 GAD1 GAD2 GAL3ST1 GALNT13 GALNT16 GALNT3 GALNT6 GATA2 GATA4 GATA6 GATD3 GBGT1 GCH1 GCNT4 GCSH GDAP2 GDF1 GDF6 GDF9 GDPD2 GDPD4 GEM GET3 GFAP GFPT2 GGH GGT6 GGT7 GJA10 GJA3 GJA9 GJB1 GJB3 GJD2 GLDN GLG1 GLI1 GLMN GLRB GLS GLS2 GNAO1 GNAT1 GNAT3 GNAZ GNB3 GNB5 GNG13 GNGT1 GOT1 GPC1 GPI GPM6A GPNMB GPR143 GPR157 GPR180 GPR21 GPR22 GPR31 GPR37 GPR37L1 GPRC5C GPSM1 GPT GRAMD2B GRB2 GRHL1 GRHL2 GRHL3 GRIA1 GRIK1 GRIN2B GRINA GRM6 GRN GSDME GSTZ1 GTF3A GTPBP2 GTSF1 GUCA1C GUCA2B GUCY2F GUK1 H1-8 H2AC21 HABP4 HAND1 HAND2 HAPLN1 HAPLN2 HCN2 HDAC7 HEPACAM HEXB HGFAC HKDC1 HLF HMGCR HNF1B HOMER2 HPCA HPD HPS1 HPS4 HS6ST3 HSD17B12 HSDL1 HSF2BP HSPA4 HSPA8 HTR7 HTRA1 IFFO2 IFI30 IGSF10 IGSF11 IGSF8 IL11 IL13RA1 IL17D IL17RE IL1B ILDR2 IMPA1 IMPDH1 INA INPP5J INPP5K IP6K2 IQSEC3 IRF6 IRX1 IRX3 ISL2 ISYNA1 ITGA10 ITGA11 ITGA2 ITGA6 ITGA7 ITGA8 ITGB3 ITGB4 ITGB8 ITGBL1 JAG1 JAG2 JAGN1 JMJD8 JPH3 JUNB JUP KATNAL1 KBTBD12 KCNA10 KCNA2 KCNA3 KCNB1 KCNH7 KCNIP3 KCNJ14 KCNJ15 KCNJ16 KCNJ6 KCNJ9 KCNK3 KCNK4 KCNT2 KCNV2 KDM6B KDM7A KERA KICS2 KIF16B KIF1A KIF5A KIFC3 KIT KL KLC2 KLF10 KLF4 KLF5 KLHL11 KLHL7 KLK13 KNDC1 KNG1 KPNA7 LAMB1 LAMB3 LAMC3 LAMP1 LAMP5 LAPTM4B LARP6 LCLAT1 LCN15 LCTL LECT2 LEPR LFNG LGALS1 LGALS7B LGSN LHFPL2 LHX3 LHX4 LHX8 LIM2 LIMK2 LINGO1 LMNA LNX1 LNX2 LONRF3 LOX LOXL2 LOXL3 LOXL4 LPAR2 LPAR6 LRFN2 LRIT1 LRIT2 LRIT3 LRP11 LRP2 LRP8 LRRC17 LRRC34 LRRC4B LRRC7 LRRC75B LRRN2 LSM14B LUM LYN LYST LYZ MAB21L1 MACC1 MAL MANEAL MAP1LC3C MAP3K12 MAP4 MAPK10 MAPK12 MAPK8IP1 MAPK8IP2 MAPKBP1 MARCHF1 MARCKSL1 MATCAP1 MATN1 MB MBNL1 MCAM MCHR2 MEAK7 MEGF9 METTL9 MFAP4 MFF MFSD2A MGAT4A MINAR1 MIP MITF MKNK2 MLANA MLC1 MMP16 MORC4 MOV10L1 MPP4 MPV17L MRC2 MREG MSI1 MTNR1A MXRA8 MYBPC2 MYBPC3 MYC MYH13 MYH9 MYL2 MYL3 MYL4 MYL7 MYLK4 MYO15B MYO1D MYO7A MYO7B MYOF NALF1 NANOS3 NAT16 NBEA NBL1 NCAPH2 NCEH1 NDRG1 NDRG3 NECAB1 NECAB3 NECTIN3 NELL2 NEURL3 NEUROD4 NEXN NHEJ1 NHERF2 NHSL3 NID2 NIPA1 NIPAL2 NIPSNAP1 NKD2 NLK NME3 NMNAT2 NMRK2 NOSTRIN NPNT NPTN NPTX1 NR2E3 NR2F2 NRAP NRCAM NRGN NRIP1 NRL NRN1 NRP1 NRSN1 NSF NT5E NTMT2 NTNG2 NTRK3 NUCB1 NXNL1 NXNL2 NYX OGDH OLFML2A OLFML3 OPCML OPN4 OPN5 ORAI1 OSBPL10 OSBPL7 OSGIN2 OTOP2 OTOS OVGP1 P2RX5 P2RY8 P3H1 PABPC1L PACSIN1 PAH PAICS PAK6 PAPLN PARD3 PARP6 PATL2 PAX8 PBLD PCBP3 PCDH18 PCDH8 PCDH9 PCDHGC5 PCOLCE PCSK1 PCSK6 PCYT2 PDCD6 PDE1A PDE4B PDE5A PDE6B PDE6C PDE6D PDE6G PDE6H PDGFRL PDLIM1 PDZK1 PEAR1 PER2 PFAS PFKFB2 PFKM PFN2 PGAM2 PGBD5 PGM1 PGR PHACTR3 PHF7 PHKG1 PHOSPHO1 PHOX2A PHYHIP PHYKPL PI4K2A PIF1 PIK3R3 PIM2 PIP4P2 PIWIL1 PIWIL2 PKN3 PKP1 PKP3 PLA2G4A PLA2G7 PLAC8 PLAU PLAUR PLCB3 PLCH2 PLCL1 PLCXD2 PLEC PLEK2 PLEKHB1 PLEKHG5 PLEKHN1 PLEKHO1 PLP1 PLPP2 PLXDC1 PLXDC2 PMEL PMS1 PNISR PNMT POF1B POGLUT1 POLR3G POMC POSTN POU4F1 PPBP PPIL6 PPL PPM1H PPP1R14A PPP1R27 PPP1R3A PPP1R3B PPP2R2C PPP4R4 PRAF2 PRDM12 PRDM13 PRDX6 PRF1 PRKAR2A PRKCD PRODH2 PRPF38B PRPH PRPH2 PRPS2 PRR15L PRRG2 PRSS3 PRTG PRUNE2 PRX PSD PSME4 PSTPIP1 PTGER3 PTGS1 PTH2 PTPDC1 PTPRD PTPRN PTPRN2 PTX3 PVALB PYGM PYROXD2 RAB20 RAB25 RAB27B RAB34 RAB38 RAB39B RAB3A RAB3C RAB42 RAB6B RAB9A RADIL RAI2 RAP1GAP RAP1GAP2 RAP1GDS1 RASSF1 RASSF6 RBBP8NL RBP3 RC3H2 RCOR2 RCVRN RDH10 RDH8 REEP2 REL RELT REN RERGL RETREG1 RFLNA RGL3 RGMA RGR RGS1 RGS7BP RGS9BP RHBDF1 RHEB RHOU RIC8A RILP RIMS3 RLBP1 RMI1 RNF152 RNF17 RNF183 RNF185 RNH1 ROM1 RORB RORC RPE65 RS1 RUNDC3A RXFP1 RXFP3 RYR1 S100P S1PR4 SACK1B SALL3 SAMD7 SAMSN1 SAPCD2 SASH3 SBSPON SCAMP1 SCAMP5 SCARA3 SCARB1 SCEL SCG2 SCG3 SCG5 SCGN SCN1B SCN2B SCN8A SCRT2 SDK2 SELENOM SELENON SEMA3B SEMA3E SEMA3G SEMA4B SEMA5A SEMA5B SEMA6A SERINC4 SERPINA10 SERPING1 SEZ6 SEZ6L SGSM1 SGSM3 SH2D2A SH3BP4 SH3BP5L SH3GL2 SH3GLB2 SHANK3 SHC3 SHCBP1 SHISA2 SHISA5 SHMT2 SHROOM2 SIGMAR1 SIX3 SIX6 SLAIN1 SLC10A2 SLC10A4 SLC12A1 SLC12A3 SLC12A5 SLC13A3 SLC13A5 SLC15A4 SLC16A1 SLC16A10 SLC16A7 SLC17A7 SLC18A1 SLC18A2 SLC1A1 SLC1A2 SLC1A4 SLC22A7 SLC24A1 SLC24A2 SLC24A4 SLC24A5 SLC25A30 SLC26A1 SLC28A3 SLC29A1 SLC29A2 SLC29A4 SLC2A1 SLC2A11 SLC30A8 SLC31A1 SLC32A1 SLC34A1 SLC35G2 SLC38A11 SLC39A10 SLC39A2 SLC39A8 SLC3A1 SLC41A2 SLC43A3 SLC44A1 SLC45A1 SLC45A2 SLC45A4 SLC4A10 SLC4A11 SLC4A4 SLC4A5 SLC5A2 SLC5A7 SLC6A1 SLC6A11 SLC6A12 SLC6A13 SLC6A15 SLC6A17 SLC6A18 SLC6A19 SLC6A20 SLC6A4 SLC7A11 SLC7A14 SLC7A2 SLC7A4 SLC7A5 SLC7A6 SLC7A9 SLC8A2 SLC9A3 SLCO5A1 SLITRK1 SMAP2 SMOC2 SMTNL2 SNAI1 SNAP25 SNAP91 SNAPC1 SNCB SNCG SNIP1 SOCS2 SOWAHA SPACA4 SPAG6 SPATA18 SPATA20 SPG21 SPINK1 SPINT1 SPIRE1 SPO11 SPOCK1 SPOCK2 SPR SPTLC2 SQLE SSBP2 SSX2IP ST14 ST3GAL4 ST6GALNAC5 STAB1 STAB2 STAP1 STAR STAT4 STC1 STEAP4 STK24 STMN2 STMN4 STRA6 STX1B STX2 STX3 STXBP1 STXBP6 STYK1 SULF1 SULF2 SUN1 SUSD2 SUZ12 SV2A SV2B SVOP SYN2 SYN3 SYNE2 SYNGR1 SYNGR3 SYP SYPL1 SYT2 SYT3 SYT4 SYTL2 TAF4B TAFA2 TAGLN3 TANC2 TAT TATDN2 TBC1D30 TBX20 TBX5 TCF12 TCF19 TCF7 TDP2 TDRD1 TDRD6 TDRD7 TDRD9 TEF TENM2 TEX10 TEX11 TFAP2B TG TGFB2 TGFBI TGM1 TGM3 TGOLN2 THBS2 THBS4 THRAP3 THSD7A TIMM10 TJP3 TKFC TKT TLCD2 TLCD3B TLDC2 TLR2 TLR3 TM4SF1 TM4SF4 TMEM144 TMEM151A TMEM163 TMEM170B TMEM174 TMEM179 TMEM179B TMEM198 TMEM237 TMEM244 TMEM268 TMEM35A TMEM44 TMEM47 TMEM54 TMEM59L TMEM8B TMPO TMPRSS5 TNIK TNK1 TNNC1 TNNT2 TNNT3 TNR TOMM40L TP63 TP73 TPH1 TPM2 TPM3 TPO TRAF2 TRAF3IP2 TREH TRIB2 TRIM55 TRIM71 TRPC1 TRPM1 TRPM4 TSC22D3 TSEN34 TSHZ3 TSPAN10 TSPAN11 TSPAN18 TSPAN3 TSPAN7 TTC22 TTC38 TTC39C TTC9B TTYH1 TUBA4A TUBB6 TUFT1 TUSC3 TWF1 TYRP1 UBASH3B UBN1 UCHL1 UCKL1 UCMA UNC119 UNC5B UPB1 UPP2 UROC1 USF2 USP21 USP54 VAMP1 VAT1 VAX2 VCAN VDAC2 VIP VLDLR VPS4B VRTN VSNL1 VSX2 VTN WASF1 WASF3 WBP11 WDR31 WEE2 WFDC1 WHRN WSCD2 XXYLT1 YAP1 YWHAG ZAR1 ZBED8 ZBTB16 ZBTB7B ZBTB7C ZDHHC18 ZFPM1 ZNF185 ZNF532 ZNF750 ZP3 ZRANB2 ZRSR2

Column: pone.0037880.s010.xls-down_invasive_annot-Unnamed_2
Caption: genes were shared with medaka, of which 27 were upregulated more than 2 fold (**Table S5**)  Genes common in medaka tumor transcriptomes and the Hoek human melanoma gene expression signature. Columns 5 to 8 indicate in which datasets a gene is commonly regulated (1) or not (0).(XLS)  Click here for additional data file
Genes (46): ABCC3 ADGRG1 ALX1 AXL BGN CAPN3 CCN1 CCN2 CDH13 CITED1 CLCN7 COL5A1 CRISPLD2 DCT DSE ELL2 FBN1 FGF2 GALNT3 GMPR GPR143 ITPKB LOX LZTS1 MBP MICAL2 MLANA MREG NID2 NUAK1 PIR PLXNC1 PODXL PTX3 RENBP S100A1 SERPINE1 SLC45A2 SOX10 STC2 TCF4 TFAP2A TGFBI TNFRSF11B TNFRSF14 TPM2

Column: pone.0037880.s010.xls-down_invasive_annot-Unnamed_3
Genes (72): ABCC3 ADAM12 ADGRG1 ALX1 AP1S2 APOE AXL BGN CAPN3 CCN1 CCN2 CDH13 CDH2 CDK5R1 CITED1 CLCN7 COL5A1 CRISPLD2 DCT DKK3 DSE EDNRB EHD2 ELL2 ERBB3 F3 FBN1 FGF2 GALNT3 GMPR GPM6B GPR143 GPRC5B IRF4 ITPKB LOX LOXL2 LZTS1 MBP MICAL2 MITF MLANA MREG NID2 NRP1 NUAK1 PDGFRB PHACTR1 PIR PLP1 PLXNC1 PMEL PODXL PTX3 RAB38 RENBP RGS20 S100A1 SERPINE1 SLC45A2 SOX10 STC2 TAGLN TCF4 TFAP2A TGFBI THBS1 TNFRSF11B TNFRSF14 TPM2 TRPM1 TYRP1
